Source: Rummagene, which extracts columns of genes from supplementary tables. Genes are given as human symbols even where the study used another organism, and not in the table's order.

Genes (11): GATA6 RFX6 GCK HNF4A HNF1A FOXP3 EIF2AK3 KCNJ11 INSR ABCC8 PDX1
Column: v1.xml-Table_1-Gene

Genes (6): HNF1A INS EIF2AK3 GCK ABCC8 KCNJ11
Column: v1.xml-Table_2-Gene

Paper: PMC4756642
